Paper: PMC5895607
Gene lists read by software from the paper's tables and supplementary files (Rummagene). Names were converted to human gene symbols, whatever the organism studied; row order is not kept.

Column: 41388_2017_42_MOESM2_ESM.xlsx-SRC-1_interacting_proteins-Unnamed_1
Caption: Endogenous SRC-**1**  Extended Dataset 1
Genes (144): AARS1 ACP1 ACTN4 ANXA2 BAG3 BCL9 BCLAF1 C4A CAND1 CAPZA1 CBX5 CCT5 CCT6A CDC42BPB CIRBP CKAP4 CLIC1 COPA COPB1 CORO1B CPSF7 CRABP2 CSDE1 CSRP1 CTTN DARS1 DBN1 DDX1 DDX21 DDX23 DDX39A DDX3X DDX6 DHX15 DNPEP DPYSL2 DYNC1H1 EEF1A2 EFTUD2 EIF4A3 EIF4B EIF4G1 EIF5A EIF5B ENO1 EPPK1 EPRS1 FAU FKBP3 FKBP4 FLNB FUBP3 G3BP1 GAPVD1 GFPT1 GLUD1 GLYR1 GOLGA5 GSPT1 GTF2I H1-10 H2AC20 H2AZ1 HDAC2 HNRNPA0 HNRNPC HNRNPDL HNRNPUL1 HSD17B10 HSPA9 HSPD1 JUP KARS1 LASP1 LRPPRC MCM2 MCM7 MDH2 MTHFD1 MYH9 MYL6 NCOA1 NME2 NONO NOP56 NOP58 NQO1 NUDT21 NUMA1 OTUB1 PA2G4 PABPC1 PARP1 PDAP1 PDS5B PGD PGK1 PHGDH PRDX4 PRKDC PRMT1 PRPF19 PRPF8 PSPC1 RALY RAP1GAP RBM14 RBM4 RPL10 RPL13A RPL17 RPL19 RPL21 RPL35 RPL9 RPLP0 RPS11 RPS26 RPS3A RSL1D1 RTCB SEPTIN7 SERBP1 SERPINH1 SF3B2 SF3B3 SNRNP200 SRSF11 SRSF7 STAT1 THRAP3 TKT TNIP1 TOP2B TPM1 TRIM33 TUBB4B TXLNA U2AF1 UPF1 VASP VCP WDR1 ZC3H6

Column: 41388_2017_42_MOESM4_ESM.xls-geneNames-Extended_Data_3_Gene_list_of_SRC-1_targets_which_contain_STAT1_binding_motifs_from_LY2_cell_RNAseq_data
Caption: were present upstream of all of the defined SRC-1 direct targets (Supplementary Fig. 1g) [**3**]  Extended Dataset 3
Genes (1307): ABCA7 ABCB4 ABCB6 ABCC2 ABCC3 ABCC6 ABCC9 ABCD1 ABHD2 ACAP2 ACAP3 ACBD5 ACBD7 ACOT11 ACP7 ACSL3 ACSS1 ACTL8 ACY3 ADAM8 ADAM9 ADAMTS1 ADAMTS20 ADAMTS7 ADAMTSL3 ADCY4 ADCY6 ADCY7 ADD3 ADGRE5 ADHFE1 AFF1 AGAP4 AGAP5 AGAP6 AGER AHNAK AIFM2 AKAP11 AKAP9 AKR1B10 AKR1C1 AKR1C2 AKR1C3 ALDH1A3 ALDH3B1 ALPL ALS2CL AMT ANK3 ANKAR ANKIB1 ANKMY1 ANKRD10 ANKRD13A ANKRD18B ANKRD22 ANKRD23 ANKRD26 ANKRD35 ANKRD36 ANKRD36B ANKRD49 ANKRD61 ANKZF1 ANLN ANO5 ANO9 ANP32E ANXA3 APAF1 APC APOL1 APOL6 APPL2 ARAP2 ARHGAP11A ARHGAP11B ARHGAP21 ARHGAP32 ARHGAP33 ARHGEF10 ARHGEF38 ARID4A ARID4B ARL17A ARL5B ASAP1 ASB13 ASB9 ASCL1 ASF1A ASPM ASRGL1 ATAD1 ATAD2B ATAD3C ATAD5 ATE1 ATF6B ATG9B ATM ATP11A ATP13A3 ATP2B1 ATP2B4 ATP6V1C2 ATP8B3 ATR ATXN1 ATXN2 ATXN7L1 B3GNT3 BACH1 BAG2 BAGE BAIAP3 BARX2 BCAM BCAN BCAP29 BCAR3 BCCIP BDP1 BIN1 BIRC3 BIRC6 BKGD BLK BLM BLNK BLTP1 BLTP3B BMPR1A BMPR2 BNIP3 BNIPL BOD1L1 BORA BRCA1 BRCA2 BRCC3 BRD10 BRIP1 BRWD1 BTAF1 BTN3A1 C1orf116 C21orf58 C2CD3 C4orf33 C5 CAB39 CADPS2 CAMSAP2 CAPN12 CAPN13 CAPN8 CARD9 CASP8AP2 CAST CATSPER2 CATSPER4 CAVIN4 CBLL1 CBR3 CBX2 CBY2 CCAR1 CCDC15 CCDC150 CCDC166 CCDC18 CCDC186 CCDC200 CCDC59 CCDC6 CCDC73 CCN2 CCNJ CCNT2 CCNYL1 CCP110 CCPG1 CCSER2 CD163L1 CD44 CD82 CDC14B CDC37L1 CDC42EP3 CDH8 CDK17 CDK18 CDK6 CEACAM1 CEACAM19 CEACAM5 CEBPZ CENATAC CENPE CENPF CENPK CENPQ CENPU CEP120 CEP126 CEP135 CEP152 CEP290 CEP295 CEP55 CEP57 CEP70 CEP83 CFAP58 CFLAR CHAMP1 CHD2 CHML CHRM1 CHRNB4 CHST11 CHUK CIRSR CKAP2 CLCF1 CLCN5 CLDN12 CLHC1 CLIP1 CLIP4 CLMP CMPK2 CNNM2 CNTN1 CNTNAP1 CNTRL COBLL1 COL11A1 COL18A1 COL26A1 COL5A1 COL9A2 COMTD1 CORO2A CORT CPAP CPEB3 CPLX2 CPNE7 CPNE8 CPT1A CRAT CREB5 CREBZF CRISPLD2 CROT CSAD CSAG1 CSGALNACT2 CSPG4 CSRP2 CSTF2T CSTL1 CTR9 CTSK CTTN CUEDC1 CUL3 CUL4A CUTC CWC22 CWF19L2 CYBRD1 CYP19A1 CYP1B1 CYP2A6 CYP2E1 CYP4F3 CYSRT1 DAGLA DAPK2 DBF4 DCLK2 DCLRE1A DCPH1 DCST2 DCUN1D2 DDX21 DDX46 DDX55 DDX60 DDX60L DEK DEMA1 DENND2B DENND4C DET1 DGAT2 DGKD DGKH DHTKD1 DHX29 DHX58 DIAPH2 DIAPH3 DICER1 DIP2A DIP2C DLG1 DMPK DMTF1 DNA2 DNAH14 DNAH2 DNAH8 DNAJB4 DNAJC10 DNAJC12 DNAJC13 DNAJC2 DNAJC21 DNAJC3 DNASE1 DNHD1 DOC2A DOCK1 DOCK11 DONSON DPY19L4 DSP DST DTX3L DUSP19 DUSP4 DUSP5 DYNC2H1 DYNC2I1 DZIP3 E2F7 EBF4 ECHDC3 ECM1 ECT2 EDN1 EEA1 EEF1AKMT2 EFCAB13 EFCAB3 EGR1 EHBP1L1 EID3 EIF3A EIF5B ELAPOR2 ELF5 ELK4 ELMOD2 ELOVL6 EMB EMC2 EMP1 ENAH EP400 EPHA2 EPHA4 EPHX1 ERAP1 ERAP2 ERBB4 ERCC6 ERGIC2 ERI2 ESF1 ESPN ESYT2 ETV4 ETV7 EXOC6 F7 FABP6 FADS2 FAM110C FAM111A FAM111B FAM114A1 FAM133A FAM13A FAM13B FAM149B1 FAM217B FAM219A FAM76B FANCM FAR1 FBXL6 FBXL8 FBXO30 FBXO36 FBXO45 FBXW10B FCHO2 FGD6 FILIP1L FKBP11 FKBP14 FKBP5 FKBP7 FLRT3 FLT3 FMNL3 FNDC3A FOSB FOXL2NB FOXN2 FRA10AC1 FRMD4A FTL FUT3 FZD4 FZD5 FZD7 GABPB2 GABRG2 GAL3ST4 GALNT6 GALNT7 GATD1 GATM GBA3 GBF1 GBP1 GBP2 GBP3 GCC2 GCLC GEN1 GFRA2 GIPR GJB2 GLDN GLI1 GLIPR1 GLIS2 GNB3 GNB4 GOLGA4 GOLGA7B GOLGA8S GOLGB1 GOLIM4 GPALPP1 GPBP1 GPC2 GPR180 GPT GPX2 GPX3 GRAMD1C GRAMD4 GRIK4 GRIN1 GTF2IRD2B GULP1 HAT1 HAUS3 HCFC2 HCN3 HDAC4 HDAC6 HECTD2 HECTD4 HELLS HERC4 HIBCH HIVEP1 HIVEP2 HMGN5 HMMR HMOX1 HNRNPH3 HNRNPU HOOK3 HPX HS6ST2 HSPA14 HSPA2 HSPG2 HTR2B ICE1 IDUA IFI27 IFI44 IFI44L IFI6 IFIH1 IFIT1 IFIT2 IFIT3 IFIT5 IFITM1 IFT74 IFT80 IGF1R IGFALS IGFBP5 IGSF9B IKBKE IKZF2 IKZF3 IKZF5 IL16 IL6R IL6ST IL7 ILK IMPA1 INPP5F INTS6 IPMK IQGAP1 IRF7 IRS1 IRS4 ITGA2B ITGB1 ITGB2 ITGB4 ITGB7 ITM2A ITPRID1 ITPRID2 ITSN1 ITSN2 IWS1 IYD JAKMIP3 JMJD1C JPH2 KANK1 KANSL1L KATNAL1 KCNA1 KCNA7 KCNAB2 KCNC3 KCNH5 KCNIP2 KCNMB3 KDM4C KEL KHDC4 KIAA0319 KIAA0825 KIAA1549 KIDINS220 KIF13A KIF14 KIF18A KIF20B KIF5B KIFC3 KIRREL2 KLF11 KLF4 KLF5 KLK1 KMO KMT2C KMT2E KMT5B KNTC1 KPNA3 KPNA7 KRCC1 KRIT1 KRR1 KRT16 KRTAP5-1 KTN1 KYNU L1CAM L3HYPDH LACC1 LAMA5 LAMB1 LAMC2 LAMP3 LARP4 LARP4B LARP7 LATS2 LCA5L LCOR LCTL LENG8 LEPR LFNG LGALS1 LGALS3BP LHB LHX1 LIMS1 LIN54 LIN7C LMBRD2 LMNTD2 LMO7 LNX2 LPP LRP1B LRP2BP LRP8 LRRC14 LRRC58 LRRC69 LRRCC1 LRRFIP1 LRRK1 LSMEM1 LTB4R LTB4R2 LUC7L3 LXN LYN LYPD3 LYRM7 MAB21L3 MAFG MAGEA12 MAGEA3 MAGEA6 MAN1A1 MAN2C1 MAP3K1 MAP3K2 MAP3K8 MAPK15 MASTL MAT1A MBNL2 MBTD1 MCF2L MCM8 MCMDC2 MDGA1 ME1 MED4 MEGF6 MEIOC MERTK MET METTL15 MFAP3L MFNG MGAT4A MGLL MICALL2 MIER3 MIOS MITD1 MKI67 MLKL MLLT10 MLLT3 MLXIP MMRN2 MNMIP1 MNS1 MOB3C MPHOSPH8 MPHOSPH9 MPP3 MPP7 MPZL2 MST1R MTBP MTMR11 MTMR6 MTPAP MTR MTREX MTRF1 MUC1 MUC2 MUC6 MX2 MYADML2 MYBPC3 MYCBP2 MYO1E MYO5C MYO9A MYOF MYPN MYSM1 N4BP2L2 NAA15 NAA16 NAA25 NAMPT NANOS1 NAPEPLD NBEAL2 NBPF10 NBPF14 NCAM1 NCAM2 NCKAP1 NCKAP5 NCOA1 NCOR2 NDRG3 NDST2 NEB NECTIN1 NEDD1 NEDD4 NEIL1 NEK1 NEK3 NES NET1 NEURL1 NFE2L2 NFIA NFYB NHLRC2 NHLRC3 NINL NIPBL NKTR NLRC5 NMD3 NMI NOC3L NOP58 NOXA1 NPAT NPC1L1 NPIPB3 NPR3 NPY1R NR4A1 NRBP2 NRCAM NRK NRP1 NT5DC3 NTN4 NTSR1 NUDT13 NUP153 OAS1 OAS2 OAS3 OBI1 OBSCN ODF2L ODR4 OGA OLFML2A OPA1 OSBPL7 OSBPL8 OSTM1 OTOGL OTUD4 OTX1 OVGP1 OXR1 P2RY10 PADI2 PADI3 PAGE1 PAN3 PANX2 PAQR6 PARP12 PARP14 PARP4 PARP8 PARP9 PAWR PAX8 PBLD PCDHGA1 PCDHGA5 PCDHGA6 PCDHGA9 PCDHGB2 PCDHGB3 PCGF5 PCLO PCP4L1 PCSK4 PDCD4 PDE4B PDE4C PDE4D PDE8A PDE8B PDS5B PDZD2 PEG10 PER2 PERM1 PEX1 PGM2L1 PHF11 PHKG1 PHTF1 PIAS2 PIBF1 PIDD1 PIF1 PIK3C2A PIK3CA PIKFYVE PILRB PIP4K2A PITX3 PKD1L1 PKP1 PLA2G3 PLA2G4F PLA2R1 PLAUR PLCB2 PLCB4 PLCH1 PLCL1 PLD1 PLEC PLEKHA1 PLEKHA6 PLEKHA7 PLEKHN1 PLIN4 PLK4 PLOD2 PLOD3 PLS1 PLTP PLXNB3 PLXND1 PML PMS1 PNISR PNKD PNN PNPLA7 PNPLA8 POC1B POGLUT3 PON2 POTEM POU2F1 POU6F2 PPIL4 PPIP5K2 PPP1R12A PPP1R12B PPP1R13L PPP1R3C PPP1R9A PPP2R1B PPP4R3B PPTC7 PRKD3 PRODH PRP4K PRPF18 PRPF3 PRRG2 PRRG4 PRSS53 PSMB9 PSME4 PTAFR PTCHD1 PTDSS2 PTEN PTER PTPN12 PTPRJ PUM3 PUS7 PVRIG PXDN PXN PYROXD2 PZP R3HCC1L RAB11FIP2 RAB18 RAB8B RAD18 RAD50 RAD9A RANBP6 RAP1GAP RAPGEF3 RAPGEFL1 RASEF RB1 RB1CC1 RBAK RBM24 RBM26 RBMS1 RBMS2 RCBTB1 RDX REC8 REL RESF1 RET RFNG RFTN2 RGL4 RGS11 RGS14 RGS17 RGS20 RHBG RHEBL1 RHOQ RHPN1 RIC1 RIC3 RIF1 RIGI RILPL1 RIPK3 RIPOR3 RND3 RNF168 RNF17 RNF213 ROCK2 ROM1 RPAP3 RPS6KB1 RREB1 RRM2 RSBN1L RSF1 RSKR RSRC2 RUFY2 RUFY3 RUMY4 S100A14 S1PR3 SACK1A SAMD10 SAMD8 SAMD9 SANBR SARDH SASS6 SBK3 SBNO1 SBNO2 SCAF4 SCAMP1 SCIN SCNN1B SCRN3 SCYL2 SDHAF3 SDK2 SEC23IP SEC24C SEC31B SEC63 SECISBP2L SECTM1 SEMA3A SEMA4G SENP5 SENP7 SERHL2 SERINC4 SERPINE1 SETD7 SETDB2 SGCE SH2B1 SH2D5 SH3BP2 SH3BP4 SH3RF2 SHC4 SHD SHLD2 SHOC2 SHPRH SIKE1 SIRT1 SKIDA1 SLC12A2 SLC12A7 SLC12A9 SLC15A2 SLC15A3 SLC16A4 SLC16A7 SLC23A1 SLC23A3 SLC25A16 SLC25A40 SLC26A1 SLC26A6 SLC34A1 SLC34A3 SLC35A3 SLC35B3 SLC37A1 SLC39A8 SLC46A3 SLC48A1 SLC5A6 SLC5A8 SLC6A14 SLC6A6 SLC7A11 SLC7A8 SLC9A2 SLC9D1 SLF1 SLF2 SLITRK6 SLK SLTM SMAD2 SMARCA1 SMARCA2 SMARCAD1 SMC2 SMC3 SMC4 SMC5 SMIM14 SMOC1 SNED1 SNRNP48 SNX16 SOX13 SOX8 SP100 SP140L SPAG17 SPAG4 SPDYA SPDYE6 SPOPL SPRN SPRY4 SPSB1 SPTBN5 SPTY2D1 SREK1 SRFBP1 SRPK3 SRXN1 SSB SSPN SSX1 SSX3 ST3GAL4 STAG3 STAM STARD13 STARD9 STAT2 STMN3 STOX2 STRN STX19 STX1A STX1B STYK1 SUDS3 SUGT1 SULT1A1 SUPT20H SUSD3 SYCP2 SYNGAP1 SYNJ1 SYNJ2 SYNM SYNPO SYNPO2 SYNPO2L SYT1 SYT15 SYT8 TAF1D TANK TARP TASOR2 TBC1D12 TBC1D15 TBC1D31 TBC1D8 TBK1 TCTN2 TDRD1 TEAD1 TENM3 TENT5B TENT5C TET1 TEX14 TEX15 TFAM TFAP2A TGDS TGFBR3 THAP2 THAP5 THAP9 THOC2 TIMP2 TINCR TLK1 TMC5 TMEM106A TMEM123 TMEM131L TMEM181 TMEM212 TMEM237 TMEM255B TMEM40 TMEM41B TMEM45B TMEM63B TMEM87B TMEM92 TMPRSS11E TMPRSS6 TMPRSS9 TMTC3 TMTC4 TNFSF10 TNFSF15 TNFSF9 TNK2 TNKS2 TNRC6B TNS1 TPM2 TPM4 TPMT TPP2 TPR TRAPPC11 TRHDE TRIL TRIM14 TRIM29 TRIM3 TRIM33 TRIM37 TRIM5 TRIM56 TRIM6 TRIM66 TRIM68 TRIP13 TRPM2 TRPM7 TRPS1 TRPV4 TSNARE1 TSPAN14 TSPAN15 TSPAN18 TTC14 TTYH1 TUB TUBA3C TUBA4A TUBB3 TUBD1 TUBGCP3 TULP1 TULP2 TULP4 TXLNB U2SURP UACA UAP1L1 UBA6 UBE2L6 UBL3 UBLCP1 UBR1 UBR3 UCHL5 UGDH UGT1A1 UGT1A4 UGT1A5 UGT1A6 UGT1A7 UGT2B10 UGT2B17 UHRF2 ULK1 UNC13A UNC13D UNKL UPF2 UPF3A USP12 USP16 USP31 USP32 USP34 USP37 USP40 USP47 USPL1 UTP14C UTP23 VEZT VPS13B VPS36 VPS50 VWA2 VWA8 WAC WAPL WBP4 WDR35 WDR72 WDR75 WDR97 WWP1 XAF1 XRCC2 XRCC4 YEATS2 YES1 YME1L1 YOD1 ZBED5 ZBED6 ZBTB41 ZC3H11A ZC3H12A ZC3H13 ZC3H15 ZC3H6 ZCCHC8 ZCWPW1 ZDHHC17 ZDHHC6 ZFC3H1 ZFYVE27 ZGRF1 ZIC5 ZKSCAN1 ZMAT1 ZMIZ1 ZMIZ2 ZMYM5 ZMYND8 ZNF117 ZNF12 ZNF138 ZNF195 ZNF248 ZNF251 ZNF254 ZNF28 ZNF280C ZNF281 ZNF292 ZNF300 ZNF33A ZNF33B ZNF37A ZNF43 ZNF512 ZNF518A ZNF525 ZNF608 ZNF615 ZNF638 ZNF676 ZNF711 ZNF716 ZNF721 ZNF732 ZNF75A ZNF761 ZNF83 ZNF845 ZNRF2 ZWILCH

Column: 41388_2017_42_MOESM3_ESM.xlsx-Differentially_expressed_genes-Extended_Data_2_Differentially_expressed_genes_following_ICI_182_780_treatment_in_endocrine_resistant_LY2_cells
Caption: RNAseq of tamoxifen treated endocrine resistant LY**2**  Extended Dataset 2
Genes (394): ABCE1 ABCF2 ADAMTSL5 ADCY1 ADCY9 ADORA1 AEN AGPAT5 AIMP2 ALDH1B1 ALDH3B1 ALKBH2 AMD1 AMZ1 ANAPC7 ANGEL1 ANKRD16 ANTKMT ARC ARTN ASB13 ASNSD1 ATP4A B3GALT6 B4GALT2 BCL11B BOD1 BOP1 BRI3BP BRIX1 BYSL BZW2 CALCR CAP2 CASP7 CCDC86 CCDC88C CCNA1 CCT2 CD44 CD59 CDC25A CDCA7 CEBPZ CFAP74 CHCHD4 CHST10 CIAO1 CITED4 CLIC3 COLGALT1 COQ8A CTPS1 CUTC CXCL12 CYCS CYP1B1 DCTPP1 DDX10 DDX21 DDX24 DDX31 DDX55 DDX56 DEPTOR DHODH DHX33 DHX37 DIMT1 DKC1 DPH2 DYNLT3 E2F5 EARS2 ECE2 EEF1AKMT3 EEF1E1 EEF2KMT EEIG1 EIF3B EIF3J EIF3M ELP2 ENTR1 ETF1 EXOSC4 FABP5 FAM86B1 FAM89A FASTKD4 FCGR2A FCGR2B FCMR FCRLB FGD3 FGFBP2 FHL2 FJX1 FKBP4 FZD9 GART GEMIN4 GEMIN5 GEMIN6 GNL3 GPATCH4 GRPEL2 GRWD1 GTF2F2 GTPBP4 GUCY1A1 HDHD5 HEATR1 HES7 HEY2 HK2 HLA-DRB1 HLA-DRB3 HLA-DRB4 HLA-DRB5 HNRNPAB HOXC4 HPDL HSPA6 HSPB8 IARS1 IER3 IFRD1 IGFBP3 IGFBP4 IMP4 IPO4 IRS2 IRX4 ITGB5 ITPK1 KANK1 KBTBD6 KCNF1 KCNK5 KCNK6 KIF12 KLHL35 KRT13 LHX4 LHX6 LONRF1 LRIG1 LRP8 LTV1 LYAR MAG MAK16 MANEAL MAP6D1 MAPT MARS2 METTL1 MICB MLKL MOCOS MPPED2 MRPL3 MRPS17 MTERF3 MTFP1 MTHFD1L MYB MYC NAA15 NABP1 NAT10 NDUFAF2 NEIL2 NETO2 NHERF1 NIFK NIP7 NKD2 NKRF NME1 NOB1 NOC3L NOL6 NOLC1 NOP14 NOP16 NOP2 NOP56 NOP58 NPY5R NR5A2 NRIP1 NSUN2 NT5DC3 NUCLEOLIN NUP35 NXT1 ODC1 OGFOD1 ORC2 OTUD6B PA2G4 PAICS PAK1IP1 PAM PCOLCE2 PCP4 PDCD2L PDSS1 PDZK1 PEX5 PGAM5 PGBD5 PHLDA1 PIGW PINX1 PKIB PKP3 PLD6 PLEKHH1 PMM2 PNO1 PODXL PODXL2 POGLUT1 POLE3 POLR1B POLR1C POLR1E POLR3G POLR3H POLRMT POP1 PPA1 PPAN PPAT PPIL1 PPP2R2C PPRC1 PRMT3 PRMT5 PRMT6 PSMG1 PSMG4 PTCD2 PTGES PTRH2 PUM3 PUS1 PUS7 PWP1 PYCR3 QTRT2 RAB30 RABEPK RAD51C RAI14 RAN RAPGEFL1 RARA RASD1 RBBP9 RBM24 RCL1 REEP1 RERG RHBDF2 RIOX2 RLN2 RPF2 RPP25 RPP40 RPRD1A RPRML RRP1 RRP12 RRP15 RRS1 RSL1D1 RTL6 RUVBL1 SDAD1 SEH1L SETMAR SFXN4 SGK1 SHQ1 SIAH2 SIGMAR1 SINHCAF SLC16A9 SLC19A1 SLC22A15 SLC22A5 SLC25A15 SLC25A24 SLC25A25 SLC27A2 SLC29A1 SLC2A1 SLC35F2 SLC38A12 SLC39A14 SLC39A6 SLC3A2 SLC4A7 SLC7A1 SLC7A2 SLC7A5 SLCO2A1 SLITRK4 SMTNL2 SNCA SNRPD1 SNX24 SPINK4 SRM SRPK1 SRPRB SRSF2 SRSF7 SSB ST8SIA6 STAMBPL1 STARD10 STARD13 STARD7 STC2 SURF6 SUSD3 SYNGR3 SYT12 TFAP4 TFB2M TFF1 TFRC TGFBR3 TGIF2 THNSL1 TIGD5 TIMM23 TIMM8A TIPIN TLN2 TMEM109 TMEM120B TMEM185B TMEM64 TMEM97 TNS3 TOMM40 TPD52L1 TRAP1 TRIM27 TRIM47 TRMT1 TRNT1 TSEN2 TSKU TTC27 TTLL12 TXNDC5 UBA1 UBIAD1 UFSP1 URB2 UTP14A UTP18 UTP4 VGF WDR12 WDR4 WDR43 WDR74 WDR75 WDR89 WWC1 XBP1 XPO5 YARS1 YDJC YRDC ZBTB9 ZCCHC7 ZMYND19 ZNF239 ZNF485 ZNF529 ZNF593 ZNF696 ZNHIT6 ZP3 ZPR1

Column: 41388_2017_42_MOESM3_ESM.xlsx-Differentially_expressed_genes-Unnamed_1
Caption: RNAseq of tamoxifen treated endocrine resistant LY**2**  Extended Dataset 2
Genes (164): ABCC5 ACAA2 ACKR3 ACP3 ALAD APCDD1 ATOSA ATP7B BCAR3 BCAS1 BCL3 BEX4 BIK BMF BMP7 BTG1 BTG2 CAMK2N1 CCNG2 CDC42EP4 CDH3 CDK2AP2 CDKN1A CDKN2D CGN CHST15 CMTM8 CORO2A CRELD1 CRISPLD2 CRYM CSRNP1 CXCR4 CYBRD1 CYTH2 DDIT4 DLX1 DLX3 DNAJB2 DNAL4 DOK4 DRAM1 DYRK2 EDARADD EFNA1 ERBB2 ERBB3 EYA2 FBN2 FBXO32 FOXO4 GATA3 GPER1 GRAMD1A GRB7 GSDMD HBP1 HELZ2 ID1 ID2 ID3 IL10RB INPP5J IP6K2 IRF9 JUNB KHNYN KIAA0513 KLHDC8B KLHDC9 KRT80 LITAF LMTK3 LYPD3 MAP4K2 MC1R MKNK2 MOSPD3 MTMR11 MXD3 MXD4 MYCN NDRG1 NEU1 NFKBIA NUAK1 NUDT7 NUMA1 NVL NXPH1 NYNRIN P2RY6 PACSIN1 PACSIN2 PIGQ PIK3IP1 PLEKHF1 PLEKHF2 PLEKHH3 PLK2 PNPLA7 PPFIBP2 PPL PRKCD PRKCZ PRRT3 PXMP4 RAB26 RAP1GAP RASL10A RBL2 RCAN2 RNF144B RNF39 RPRM RTN2 RWDD2A RXRA S1PR3 SALL4 SASH1 SELENBP1 SERPINB1 SERTAD1 SERTAD3 SLC12A2 SLC16A5 SLC9A1 SMAD6 SP2 SPDEF SRPK2 SSBP2 SSH3 ST6GALNAC2 STX5 SUOX SVBP SYTL2 TACC1 TBC1D8 TESK2 TFAP2A TLE2 TM4SF1 TMEM131L TMEM150C TP53INP1 TRIM45 TSC22D1 TSC22D3 TSPAN9 TSPYL2 TUFT1 ULK1 VASN VPS37D YPEL3 ZBTB22 ZDHHC7 ZFHX3 ZNF217 ZNF446 ZNF467

Column: 41388_2017_42_MOESM1_ESM.docx-0-Transcription_Factor
Caption: Endogenous SRC-**1**  Supplementary Information
Genes (27): BCLAF1 CRABP2 CSDE1 EIF5B ENO1 FUBP3 GTF2I H1-10 H2AZ1 HDAC2 MCM2 MCM7 MTHFD1 NCOA1 NME2 NONO PA2G4 PARP1 PRMT1 RBM14 RPL35 STAT1 THRAP3 TOP2B TRIM33 U2AF1 UPF1

Column: 41388_2017_42_MOESM1_ESM.docx-1-Symbol
Caption: Endogenous SRC-**1**  Supplementary Information
Genes (40): ASCL1 BACH1 BARX2 BDP1 BRCA1 CEBPZ DEK E2F7 EGR1 ELF5 ELK3 ELK4 EPAS1 ETV4 ETV7 FOSB FOSL1 GLI1 HEY2 IRF7 KLF11 KLF4 KLF5 MAFG NFIA NFKB2 NFYB NR4A1 OTX1 PAX8 PITX3 REL RREB1 SMAD2 SMARCA1 SOX13 STAT2 TEAD1 TFAP2A TRPS1

Column: 41388_2017_42_MOESM1_ESM.docx-2-Gene
Caption: Endogenous SRC-**1**  Supplementary Information
Genes (8): ASCL1 DEK E2F7 NFIA SMAD2 SMARCA1 STAT1 TRPS1

Column: 41388_2017_42_MOESM1_ESM.docx-3-Gene
Caption: Endogenous SRC-**1**  Supplementary Information
Genes (8): ASCL1 DEK E2F7 NFIA SMAD2 SMARCA1 TFF1 TRPS1

Column: 41388_2017_42_MOESM1_ESM.docx-4-Gene
Caption: Endogenous SRC-**1**  Supplementary Information
Genes (15): ASCL1 DEK E2F7 EGR1 ELK4 EPAS1 FOSL1 KLF4 NFIA SMAD2 SMARCA1 STAT1 TEAD1 TFF1 TRPS1
